Paper: PMC6642175 (part 4 of 4)
Source: Rummagene, which extracts columns of genes from supplementary tables. Genes are given as human symbols even where the study used another organism, and not in the table's order.

Column: 41467_2019_11180_MOESM8_ESM.xlsx-A_Y2H-SI_nondisease_mut-gene; 41467_2019_11180_MOESM6_ESM.xlsx-A_Y2H-SI_nondisease_mut-gene
Caption: (16 out of 140) of disease mutations to be edgetic (Fig. 4d; Supplementary Data **5a, b**)  Supplementary Data 5
Genes (164): ACTN2, ACTN3, ACY3, APPL1, ARIH2, ASPSCR1, ATF4, ATP5F1A, ATP5F1B, ATP6V1G1, AZIN2, BAG3, BCAR3, BCL2A1, BCL6, BIRC2, BIRC7, BNIP3, BOLA1, BTG1, CASP9, CDC16, CDC23, CDKN1A, CDKN1B, CHRAC1, CLK3, CRYBB3, DNAL4, DPYSL5, DR1, EEF1B2, ERCC2, EXOSC5, FBXO2, FMR1, GEMIN6, GFAP, GLRX3, GSTA2, GSTM3, GSTM4, GSTM5, HAT1, HBQ1, HOMER3, HOXA1, HSPA2, IFIT1, IFIT3, IFT27, IMPA2, IRAK4, ISG15, KRT13, KRT15, KRT19, KRT2, KRT20, KRT31, KRT33B, KRT38, KRT4, KRT40, KRT5, KRT6A, KRT6B, KRT6C, KRT71, KRT72, KRT73, KRT77, KRT79, KRT80, KRT81, KRT83, KRT86, LIG4, MAPK6, MCM7, MICALL2, MID2, MLH1, MSH3, MTA1, MTMR6, MTMR7, NEDD9, NEUROG3, NME3, NPM2, NR5A1, NUP58, NUP62, OTUB1, PACSIN1, PACSIN2, PACSIN3, PARD6B, PARVG, PDCD6, PELO, PEX3, PGBD1, PHC2, PMF1, POLE4, POLR1C, PPIL1, PPP1CB, PRKAA2, PRKRA, PSMB4, PSMC3, PSMD9, PYGB, RAD23A, RASSF5, RING1, RNF111, RNF126, RPGR, RPGRIP1, RXRB, SEC23B, SEC24D, SENP2, SEPTIN9, SNAP29, SNRPA, STX11, SULT1B1, SULT2A1, TARS1, TARS3, TNNT1, TRAF1, TRIM17, TRIM38, UBA2, USP18, VPS25, WDR4, XIAP, XRCC4, ZBTB1, ZBTB24, ZBTB48, ZBTB49, ZBTB5, ZKSCAN4, ZKSCAN7, ZNF165, ZNF175, ZNF24, ZNF264, ZNF396, ZNF446, ZNF473, ZNF572, ZNF792, ZSCAN12, ZSCAN22, ZSCAN32

Column: 41467_2019_11180_MOESM8_ESM.xlsx-B_Y2H-SI_disease_mut-GeneSymbol; 41467_2019_11180_MOESM8_ESM.xlsx-B_Y2H-SI_disease_mut-HGNC_ID; 41467_2019_11180_MOESM6_ESM.xlsx-B_Y2H-SI_disease_mut-GeneSymbol; 41467_2019_11180_MOESM6_ESM.xlsx-B_Y2H-SI_disease_mut-HGNC_ID
Caption: (16 out of 140) of disease mutations to be edgetic (Fig. 4d; Supplementary Data **5a, b**)  Supplementary Data 5
Genes (37): ACTG1, ACTN1, ACTN2, BAG3, CCND2, CDC42, CRYAA, DARS1, EIF2B2, ERCC2, GFAP, GNAI3, HPRT1, KCTD1, KRAS, KRT5, KRT6A, KRT6B, KRT6C, LMX1B, MID1, MLH1, NEFL, NR0B1, NR5A1, POLR1C, PPP1CB, PRPS1, RPGR, SEC23B, SNAP29, STXBP1, SULT2B1, TNNI3, TPM1, TWIST2, XRCC4

Column: 41467_2019_11180_MOESM8_ESM.xlsx-C_IntAct-SI_nondisease_mut-gene; 41467_2019_11180_MOESM6_ESM.xlsx-C_IntAct-SI_nondisease_mut-gene
Caption: (16 out of 140) of disease mutations to be edgetic (Fig. 4d; Supplementary Data **5a, b**)  Supplementary Data 5
Genes (954): AANAT, ABCA1, ABCA12, ABCD1, ABCG5, ABCG8, ABI3, ABL1, ACBD3, ACD, ACTL6A, ACTN2, ACTN3, ACTR1B, ACTR5, ACY3, ADORA2A, AFF4, AGER, AGT, AHR, AHSP, AIMP1, AKR7A2, AKR7A3, ALOX12B, AMFR, ANAPC7, ANK2, ANKRD2, ANKS6, ANXA2, AP4M1, APBB2, APH1A, APOH, APPL1, ARFGEF1, ARHGAP1, ARHGAP15, ARHGEF11, ARHGEF19, ARIH2, ARPC1B, ARRB1, ASB15, ASPSCR1, ATF4, ATF5, ATG12, ATG4B, ATG7, ATL2, ATP5F1A, ATP5PF, ATP6V1G1, ATP7B, ATXN1, AXIN1, AZIN2, BAG3, BARD1, BBS1, BCAR3, BCAS2, BCL2, BCL2A1, BCL6, BCL9, BCORL1, BID, BIRC2, BIRC3, BIRC7, BLM, BMP1, BMP2, BMP4, BMPR1A, BNIP3, BOLA1, BRCA2, BTBD1, BTBD2, BTG1, BUB1B, C1QTNF9, C1QTNF9B, C3, CABIN1, CACNA1C, CACNA1I, CALML3, CAMK2B, CAMK2D, CANX, CAPN1, CAPN2, CASP7, CASP9, CATSPER1, CATSPER2, CAVIN2, CAVIN3, CBX4, CBX8, CCL3, CCNB2, CCNE2, CCNT1, CCR5, CD180, CD244, CD2BP2, CD48, CD80, CD8A, CDC16, CDC23, CDC25C, CDC37, CDH5, CDK11A, CDK13, CDKN1A, CDKN1B, CDT1, CEACAM1, CEACAM6, CEBPD, CENPC, CEP152, CEP170, CEP170B, CFB, CFH, CFLAR, CHAF1B, CHD3, CHD8, CHM, CHML, CHMP6, CHRAC1, CHRNA5, CHUK, CLEC1A, CLGN, CLIP1, CLK3, CLOCK, CNNM2, CNNM3, COL4A1, COL4A2, COPG1, COX4I1, CPAP, CRADD, CRX, CRYBB2, CRYBB3, CRYGC, CSF1, CSF1R, CSF2, CSF2RB, CUL4A, CWC22, CYFIP1, CYSLTR1, CYSLTR2, DAPK1, DCC, DCLRE1B, DCP1B, DCUN1D3, DDX39A, DDX5, DES, DFFA, DHX16, DHX58, DIS3L, DLAT, DNAJA4, DNAJC15, DNAL4, DNMT1, DOCK2, DPYSL5, DRC9, DRD2, DRD4, DUSP16, DVL2, DYRK4, E2F1, E2F2, EEA1, EED, EEF1B2, EFEMP2, EFNA1, EGF, EHMT1, EIF2S3, EIF3B, EIF3F, ELF2, ELL2, EME1, EME2, EP300, EPAS1, EPHA4, EPHA7, EPOR, ERBB3, ERBIN, ERCC2, ERCC4, ERI1, ERRFI1, ESR1, ESYT3, EXOC8, EXOSC10, EXOSC5, EXOSC6, EXOSC7, EXOSC9, EYA1, EZH2, EZR, F2, FAAP24, FAM20A, FAM20C, FANCM, FARSB, FAS, FBN1, FBN2, FBP1, FBXO2, FBXO4, FBXO6, FBXW4, FBXW8, FBXW9, FCGR2C, FEN1, FERD3L, FGA, FGD2, FGF23, FGFR2, FGG, FKBP8, FLNA, FLNB, FLRT3, FLT4, FN1, FOXK1, FOXK2, FOXO1, FOXO3, FZD4, FZD6, GABBR1, GABBR2, GABPB2, GCC2, GDF5, GEM, GEMIN6, GFAP, GFI1, GGA2, GH1, GHR, GIMAP2, GIMAP7, GINS1, GIP, GIPC1, GIPR, GLMN, GLRX3, GMNN, GPSM2, GRAP2, GRB10, GRB14, GSTA2, GSTM3, GSTM4, GSTM5, GTF2B, GTF2E1, GUCY1A1, H2AC15, H2BC13, H3-4, H3C1, HAT1, HBQ1, HDAC1, HDAC3, HDAC4, HERC2, HEXA, HEXB, HGF, HGS, HHIP, HIC2, HIF1AN, HJURP, HLA-DMA, HLA-DMB, HLA-DOA, HLA-DOB, HLA-DQB1, HLA-DRA, HLA-E, HLA-F, HLA-G, HNF1A, HOMER3, HOXA1, HOXB9, HOXC5, HOXC9, HOXD4, HSF1, HSPA1A, HSPA1B, HSPA1L, HSPA2, HSPA4, HSPA6, HTR3B, HTR3C, HTR3D, HUS1, ICAM1, IDH3G, IFIT1, IFIT1B, IFIT2, IFIT3, IFNGR1, IFT27, IFT46, IGF2, IGF2R, IGFBP1, IL10RA, IL12B, IL1R1, IL20RA, IL22RA1, IL2RA, IL2RB, IL33R, IL4R, IL5RA, IL6, IL6R, IL6ST, IL7, IL7R, ILF3, IMPA2, INCENP, INPP5B, INSC, IPO13, IQGAP3, IRAK1, IRAK2, IRAK4, IRF8, ISG15, ITGA2, ITGA4, ITGA5, ITGAL, ITGAX, ITGB3, ITGB4, ITGB5, ITGB7, JAG1, JAK2, JAM2, KANK2, KBTBD7, KCNA10, KCNA3, KCNJ16, KDR, KIF23, KIF4A, KIR2DS4, KIR3DL1, KIR3DL2, KIT, KLC4, KMT2A, KMT2B, KMT2C, KMT2D, KNL1, KRT1, KRT13, KRT14, KRT15, KRT16, KRT19, KRT2, KRT20, KRT24, KRT25, KRT26, KRT27, KRT28, KRT3, KRT31, KRT32, KRT33B, KRT34, KRT35, KRT37, KRT38, KRT39, KRT4, KRT40, KRT5, KRT6A, KRT6B, KRT6C, KRT71, KRT72, KRT73, KRT74, KRT75, KRT76, KRT77, KRT78, KRT79, KRT80, KRT81, KRT82, KRT83, KRT86, LATS2, LCK, LIG4, LILRB1, LILRB2, LMAN1, LMNB2, LRCH1, LRCH3, LRP6, LRPAP1, LRRC4, LRRC8B, LRRC8C, LRRC8E, LRRK1, LY86, MAD1L1, MAML1, MAP1LC3B2, MAP3K1, MAP3K4, MAP3K5, MAP4K2, MAPK11, MAPK6, MAPKAPK2, MAVS, MCM4, MCM5, MCM7, MDM4, MEOX1, MEOX2, MICA, MICAL1, MICAL3, MICALL1, MICALL2, MKI67, MKKS, MKNK2, MLH1, MLKL, MLLT1, MLPH, MMP14, MMP9, MOS, MPHOSPH8, MRPS18B, MSH3, MSH4, MSH5, MSH6, MST1R, MSTN, MSX2, MTA1, MTMR12, MTMR6, MTMR7, MTNR1A, MTNR1B, MUS81, MYBPC1, MYBPC2, MYBPH, MYH9, MYO10, MYO19, MYO5B, MYO5C, MYO6, MYO9A, MYOM1, MYOM2, MYRIP, NAP1L1, NCF2, NCOA3, NCOR2, NCR3, NCR3LG1, NDC80, NDUFA6, NDUFS2, NDUFS7, NECTIN2, NECTIN4, NEDD9, NEGR1, NEK1, NEK11, NEK2, NEK5, NEK9, NEO1, NEUROG3, NFATC1, NFKB1, NFKBIE, NGF, NGFR, NHEJ1, NIFK, NKX3-1, NME3, NOP56, NOTCH1, NOTCH2, NOVA1, NPM2, NR5A1, NSL1, NSMCE1, NSMCE3, NUF2, NUFIP1, NUMA1, NUP133, NUP153, NUP58, NUP62, NUP98, OBSCN, OBSL1, ORAI1, ORC1, ORC3, ORC4, ORC5, OSGEP, OTUB1, OVOL2, OXSR1, P4HB, PACSIN1, PACSIN2, PACSIN3, PARD3, PARD6B, PARVG, PATJ, PBK, PBX1, PCBP4, PCCA, PCOLCE, PCSK9, PDCD1, PDCD6, PDGFRA, PDGFRB, PDHX, PELO, PEX3, PEX6, PFKM, PGBD1, PGGT1B, PHC2, PHLPP1, PIAS4, PIDD1, PIK3CA, PIK3CB, PIK3CD, PIK3R2, PIK3R3, PIK3R4, PITX1, PKD1, PKD2, PLAUR, PLCG1, PLCG2, PLEKHG4, PLXNB1, PLXNB2, PLXNC1, PLXND1, PMF1, PMS2, POLE, POLE2, POLE4, POLG, POLG2, POLR1A, POLR1B, POLR1C, POLR2A, POU6F2, PPARG, PPIL1, PPP1CB, PPP1R13B, PPP1R15B, PPP1R9A, PPP2R3A, PPP2R5E, PRDM14, PRIM1, PRIMPOL, PRKAA2, PRKAG3, PRKAR1B, PRKCE, PRKCQ, PRKDC, PRKRA, PRKX, PROP1, PSD, PSIP1, PSMB1, PSMB10, PSMB3, PSMB4, PSMB5, PSMB6, PSMB7, PSMB9, PSMC3, PSMD13, PSMD3, PSMD9, PTK2B, PTPRJ, PTPRN, PTPRS, PTPRT, PTPRZ1, PVR, PYGB, PYGO1, RAB11FIP1, RAB19, RAB35, RABEP1, RABGGTA, RAD1, RAD23A, RAD51B, RAET1E, RAET1G, RAET1L, RAI14, RALBP1, RAMAC, RANBP2, RANGAP1, RAP1GAP, RARG, RARS1, RASAL3, RASSF1, RASSF3, RASSF5, RBAK, RBSN, RCOR2, REN, RERE, RET, REV1, RGS14, RHOXF2, RIGI, RILP, RING1, RIPK3, RMI1, RNASEH2A, RNF111, RNF126, RNF13, RNF19B, RNF25, RNMT, ROS1, RPA1, RPGR, RPGRIP1, RPS14, RSPO1, RWDD3, RXRB, S100A3, S100A7, S100A7A, S100Z, SAP30, SCN5A, SCNN1A, SCNN1B, SCNN1G, SCRIB, SDHA, SEC23A, SEC23B, SEC24D, SEH1L, SEMA4A, SEMA7A, SENP2, SEPTIN9, SERGEF, SETD1A, SFMBT2, SH2B1, SH2B3, SH2D1B, SHARPIN, SIRPG, SKA1, SKA3, SKI, SKIC2, SKIL, SLC15A3, SLC15A4, SMC2, SMC4, SMURF2, SNAP29, SNRPA, SNUPN, SOCS2, SPTA1, SPTBN1, SPTLC1, SPTLC3, SSTR3, STAG1, STAT2, STK38, STK4, STOM, STON2, STRN, STRN3, STX11, STX17, STX1A, STX8, SULT1B1, SULT1C3, SULT2A1, SUN2, SUPT16H, SYNE2, SYTL4, TAB1, TAF11, TAP1, TAP2, TARS1, TARS3, TAX1BP1, TBX15, TBX22, TBX6, TCF3, TCF7L2, TEAD3, TEAD4, TECPR1, TEK, TERF2IP, TES, TF, TFRC, TGFB1, TLN1, TLR3, TLR6, TNFRSF10A, TNFRSF10B, TNFRSF11A, TNFRSF11B, TNFRSF13B, TNFRSF14, TNFRSF1A, TNFRSF1B, TNFRSF6B, TNFSF10, TNFSF11, TNFSF14, TNKS, TNKS2, TNNT1, TP53RK, TRAF1, TRAF3, TRAPPC5, TRIL, TRIM17, TRIM31, TRIM33, TRIM41, TTN, TUBB1, TUBGCP2, TXK, TXNDC5, TYK2, UBA1, UBA2, UBE2E1, UBXN6, ULBP1, ULBP2, ULBP3, ULK1, ULK2, UPF2, UPF3A, UQCRC1, UQCRC2, UQCRFS1, USP17L2, USP17L29, USP18, VAV2, VAV3, VDR, VPS16, VPS25, VPS26B, VPS33A, VWF, WDR12, WDR4, WNK1, WNK4, WRN, WWTR1, XIAP, XRCC1, XRCC4, YBX3, ZBTB1, ZBTB12, ZBTB24, ZBTB25, ZBTB38, ZBTB42, ZBTB47, ZBTB48, ZBTB49, ZBTB5, ZBTB9, ZFYVE9, ZHX2, ZIM2, ZKSCAN3, ZKSCAN4, ZKSCAN7, ZNF165, ZNF175, ZNF202, ZNF212, ZNF23, ZNF24, ZNF260, ZNF263, ZNF264, ZNF286A, ZNF3, ZNF317, ZNF329, ZNF35, ZNF394, ZNF473, ZNF48, ZNF485, ZNF497, ZNF526, ZNF572, ZNF578, ZNF639, ZNF648, ZNF71, ZNF76, ZNF768, ZNF774, ZNF792, ZNF837, ZSCAN12, ZSCAN22, ZSCAN32, ZXDA, ZXDC

Column: 41467_2019_11180_MOESM8_ESM.xlsx-D_IntAct-SI_disease_mut-GeneSymbol; 41467_2019_11180_MOESM8_ESM.xlsx-D_IntAct-SI_disease_mut-HGNC_ID; 41467_2019_11180_MOESM6_ESM.xlsx-D_IntAct-SI_disease_mut-GeneSymbol; 41467_2019_11180_MOESM6_ESM.xlsx-D_IntAct-SI_disease_mut-HGNC_ID
Caption: (16 out of 140) of disease mutations to be edgetic (Fig. 4d; Supplementary Data **5a, b**)  Supplementary Data 5
Genes (222): ABCA1, ABCA12, ABCD1, ACTC1, ACTG1, ACTN1, ACTN2, AFF3, AFF4, ALOX12B, ALOXE3, AP4M1, APP, ATP7B, ATRX, BAG3, BBS1, BCKDHA, BCKDHB, BMPR1A, BRAF, BRCA1, BRCA2, BTK, CACNA1C, CALM3, CBL, CCND2, CDC42, CDK13, CHRNB2, CNNM2, COL4A1, CPAP, CREBBP, CRYAA, CRYBB2, CSF1R, CSNK2A1, DARS1, DCTN1, DDX3X, DES, DIABLO, DICER1, DNM2, DYNC1H1, EFEMP2, EFTUD2, EIF2B2, EMD, ERCC2, EXOSC3, EYA1, EZH2, FBN1, FBP1, FGF10, FGF23, FGFR1, FGFR2, FGFR3, FGG, FLNA, FLNB, FOXC1, FOXP1, FOXP3, FZD4, GABBR2, GFAP, GNAI3, GNB1, HBA2, HBB, HEXA, HJV, HNF1A, HPRT1, HRAS, HSPB8, IL2RG, INSR, IRF6, ITGB4, JAG1, KCNA1, KCND3, KCNH1, KCTD1, KITLG, KLHL7, KMT2A, KMT2D, KRIT1, KRT1, KRT14, KRT16, KRT25, KRT5, KRT6A, KRT6B, KRT6C, LDLR, LMNA, LRRK2, MAF, MAFB, MAP2K1, MAP2K2, MAPK1, MAT1A, MEF2C, MEN1, MLH1, MSH2, MSH6, MTM1, MTOR, MYH9, NAA10, NDUFA2, NDUFS1, NDUFS2, NDUFS3, NDUFS7, NDUFV1, NEFL, NOTCH1, NPC1, NR0B1, NR5A1, NSMCE3, NTRK1, OCRL, ORC4, PAFAH1B1, PAX3, PAX6, PCCA, PCCB, PCSK9, PDGFB, PDHA1, PEX1, PEX6, PIK3CD, PIK3R1, PIK3R2, PKD1, PLEC, POC1B, POLE, POLG, POLR1C, PPP1CB, PPP2R1A, PPP2R5D, PRKAG2, PRKAR1A, PRPF3, PRPS1, PSEN1, PYGM, RAB27A, RAD51, RAF1, RANBP2, RARS1, RB1, RERE, RET, RNASEH2B, RPGR, RPGRIP1L, RPS6KA3, SCN5A, SCNN1B, SDHB, SEC23B, SERPINC1, SHH, SHOC2, SIX1, SKI, SMAD4, SMARCA4, SMC1A, SMC3, SMN1, SNAP29, SOS1, SPTA1, STAT1, STAT3, STIM1, STK11, STXBP1, SULT2B1, TGFB3, TGFBR1, TGFBR2, TNFRSF1A, TNNI3, TNNT2, TP53, TP63, TPM1, TPM2, TTN, TUBA1A, TUBB2A, TWIST2, UBA5, UBQLN2, UQCRQ, VAPB, VHL, VWF, WAS, XRCC4, ZAP70
